Source: Rummagene, which extracts columns of genes from supplementary tables. Genes are given as human symbols even where the study used another organism, and not in the table's order.

Genes (7): CYP2C19, FDPS, CYP2C18, TPMT, NAT2, HLA-DPB1, ADRA2A
Column: fphar-15-1356763.nxml-TABLE_1-Associated_gene

Genes (5): ADRA2A, HLA-A, MTHFR, CRHR2, CYP2E1
Column: fphar-15-1356763.nxml-TABLE_3-Associated_gene

Genes (5): UGT2B17, CYP2D6, CDA, CYP1A1, HLA-DRB1
Column: fphar-15-1356763.nxml-TABLE_4-Associated_gene

Genes (7): CYP2B6, GSTP1, CYP2D6, ABCC2, ABCB11, UGT2B17, CYP4B1
Column: Table1.pdf-0-Associated_gene

Genes (16): HLA-C, CYP2C9, MTHFR, CRHR2, ABCB11, UGT1A9, HLA-A, CYP4F2, CYP1B1, YEATS4, ADRA2A, ABCB1, HLA-DPB1, SLC22A1, CYP2E1, NAT1
Column: Table1.pdf-1-Associated_gene

Genes (13): GSTP1, DPYD, UGT1A8, CYP2S1, SLC22A1, ABCG1, HLA-C, ABCC3, UGT2B17, ABCB11, UGT2B15, TYMS, HLA-DRA
Column: Table1.pdf-2-Associated_gene; Table1.pdf-3-Associated_gene

Paper: PMC10875102
